Paper: PMC10332016
Gene lists read by software from the paper's tables and supplementary files (Rummagene). Names were converted to human gene symbols, whatever the organism studied; row order is not kept.

Column: 12920_2023_1589_MOESM1_ESM.xlsx-continuously_upregulated-Gene_symbol
Caption: continuously upregulated cluster, and 147 genes were in the continuously downregulated cluster (Fig. 2, **Supplementary file**)  Additional file 1
Genes (108): ADAM17 ADAM7 ADPRM ALOX12B ARF4 ATG101 ATG12 AVL9 B3GALNT1 BTN3A2 C12orf75 C8orf34 CAMTA2 CCL26 CCR6 CDH10 CDV3 CLIC5 CNIH3 COXFA4L3 CPED1 CTNNBL1 CYB5R2 CYP2J2 DHX37 DTWD2 DUSP22 DUSP6 FAM47C FAM76B FBXO31 FKBP2 GATA2 GORAB GSDMC HACD4 HLA-A HOMER1 HRH4 HSPA13 IL1R2 LGALS8 LRRC3B MCUB MEF2C MEI1 METTL1 MOK MSX1 MUL1 N4BP2L2 NOL6 NRG1 OR10Z1 OR5B21 OXR1 PELI1 PELO PPAN PPM1K PRKCQ PRMT2IP PRSS21 PSMA5 PSME1 PSME2 RAP2B RASSF1 RECK RNF169 RPRM RRP9 RSPH4A S1PR1 SAXO2 SELENOK SERTAD1 SIX1 SNX2 SOST SP8 SPHK1 SRP54 SRPK1 SUCNR1 TANK TBK1 TBX3 TM4SF1 TMEM161B TMEM165 TNFAIP1 TNFRSF10B TNIP1 TRAF1 TRMU TTLL7 UMOD XBP1 XK YBX3 ZNF121 ZNF184 ZNF267 ZNF280B ZNF561 ZNF568 ZNF844

Column: 12920_2023_1589_MOESM1_ESM.xlsx-continuously_downregulated-Gene_symbol
Caption: continuously upregulated cluster, and 147 genes were in the continuously downregulated cluster (Fig. 2, **Supplementary file**)  Additional file 1
Genes (134): ADAMTSL5 ANAPC2 AP1G2 AP3B1 ARB2A ARFGAP3 ARHGEF11 ASB14 ATP1A1 ATP6AP1 BMPR2 BRINP1 BRSK1 C1GALT1C1L CAMK2N2 CAP1 CBL CDC42BPA CDH4 CHRAC1 CMA1 CNIH2 CNOT1 COX7C CPE CPM CRYZ CSDE1 CTSZ DMP1 DSCAM EEF1B2 ELAPOR1 ERBB2 ETNK2 FABP12 FAM117B FAM168A FAM178B FBXL18 FRY FSTL1 GAA GAB2 GAS1 GASK1B GNB1 GORASP2 HOOK3 HUWE1 IPO13 ITGAM KHDRBS3 KHSRP KIRREL1 KRT86 LARGE2 LRRC73 LRTM3 LTBP2 MAG MAP3K20 MCF2 MOXD1 MVK MXRA7 MYL6 MYO1F NACC1 NDRG3 NF2 NIBAN2 NID1 NPDC1 NRN1L NSF NTPCR OTOS PABPN1 PCYOX1 PHF6 PIAS4 PIP5K1C PNPLA3 POLR3GL PPIL6 PPP1R11 PRR11 PRR13 PTGDR2 PTPN6 PURG RAB36 RAB3B RACK1 RBM3 RELL1 RGMA RHOBTB3 RNF183 RPS3A RTL8A SAMD4B SCARF2 SCNN1D SDK1 SERTAD4 SMU1 SNX12 SP1 SPATA31C2 SPG21 TBC1D8B TES TFR2 TIMELESS TIMM17A TMEM8B TOP2B TOP6BL TP73 TPCN1 TRAF3IP3 TSPAN15 TSPAN17 TUBG2 WDR1 WDR62 WEE1 XRCC6 YWHAH ZBED2 ZCCHC24 ZSWIM4
